Gene lists read by software from the paper's tables and supplementary files (Rummagene). Names were converted to human gene symbols, whatever the organism studied; row order is not kept.

Genes (88): ACO2, ALDOA, ALDOC, ATP5F1A, ATP5F1B, ATP5F1C, ATP5F1D, ATP5F1E, ATP5MC3, ATP5ME, ATP5MF, ATP5MG, ATP5PB, ATP5PD, ATP5PF, COX4I1, COX5A, COX5B, COX6A1, COX6B1, COX6C, COX7B, COX7C, CS, CYC1, DLAT, DLD, DNM1L, ENO1, ENO2, ENO3, FH, FIS1, GAPDH, GPI, HK1, HK2, IDH2, IDH3A, IDH3B, LDHA, LDHB, MDH2, MFF, MFN1, MFN2, MT-ATP8, MT-CO1, MT-CO2, MT-ND1, MT-ND2, MT-ND3, MT-ND5, MTFP1, NDUFS1, NDUFS2, NDUFS3, NDUFS7, NDUFS8, NDUFV1, NDUFV2, OGDH, OPA1, PDHA1, PDHB, PFKFB3, PFKL, PFKM, PFKP, PGAM1, PGK1, PGK2, PKM, SDHA, SDHB, SDHC, SLC2A1, SLC2A3, SUCLG1, SUCLG2, TPI1, UQCR10, UQCRB, UQCRC1, UQCRC2, UQCRFS1, UQCRH, UQCRQ
Column: nihpp-2023.09.18.558236v1.nxml--Gene_symbol
Caption: (Fig. 1A; p=0.009). Proteomics detected two glucose transporters, GLUT1 and GLUT3, in these cells (**Table 1**)  Proteomic analysis of U87MG and U87-KO cellsSLC2A1SLC2A3HK1HK2GPIPFKPPFKLPFKMPFKFB3ALDOAALDOCTPI1GAPDHPGK1PGK2PGAM1ENO1ENO2ENO3PKMLDHALDHBPDHA1PDHBDLATDLDCSACO2IDH2IDH3BIDH3AOGDHSUCLG1SUCLG2SDHAFHMDH2NDUFS1NDUFS2NDUFS3NDUFS7NDUFS8NDUFV1NDUFV2ND1ND2ND3ND5SDHBSDHCCYC1UQCRFS1UQCRC1UQCRC2UQCRHUQCRBUQCRQUQCR10COX1COX2COX4I1COX5ACOX5BCOX6A1COX6B1COX6CCOX7BCOX7CATP5A1ATP5BATP5C1ATP5DATP5EATP5F1ATP5G3ATP5HATP5IATP5JATP5J2ATP5LATP8MFN1MFN2OPA1DNM1LFIS1MTFP1MFF

Paper: PMC10541593
